Paper: PMC7518570
Source: Rummagene, which extracts columns of genes from supplementary tables. Genes are given as human symbols even where the study used another organism, and not in the table's order.

Column: v1.xml-Table_2-Gene
Genes (15): FTO HHIP FOXO3 EHBP1 CLIP1 USP37 PGPEP1 MAP2K5 TFAP2B CADM2 PRKD1 CALCR POC5 FIGN RASA2
